Paper: PMC11980551
Source: Rummagene, which extracts columns of genes from supplementary tables. Genes are given as human symbols even where the study used another organism, and not in the table's order.

Column: mbio.02287-24-s0001.docx-4-Genes
Genes (32): APPL1, BCR, CAMK2A, CDK6, CEBPA, CTNNBIP1, GNAS, HGF, MAP2K1, MAPK3, MAPK8, MMP9, MYLK2, NOS1, NTSR1, P2RX1, PDCD4, PIK3CA, PRKCA, PRKCG, PTEN, SENP2, SMAD3, SMAD4, STIM2, SUFU, TCF7, TGFBR2, THBS1, TIMP3, TLR4, TRAF6
